Paper: PMC3525227
Source: Rummagene, which extracts columns of genes from supplementary tables. Genes are given as human symbols even where the study used another organism, and not in the table's order.

Column: 1479-7364-5-2-99.nxml--Gene
Caption: are known to be associated with either human inherited disease or disease susceptibility (Table **3**)  Human genes associated with an inherited disease that have been lost from the chimpanzee genomeAPOL1BTNL2CD24HCP5MICANBEARNASE3SFTPA1
Genes (7): RNASE3 SFTPA1 BTNL2 CD24 NBEA MICA APOL1
